Source: Rummagene, which extracts columns of genes from supplementary tables. Genes are given as human symbols even where the study used another organism, and not in the table's order.

Genes (1206): ROCK2, WDR75, CNN2, DDX19A, SRSF6, OTUD4, DHX30, EXOSC9, APEX1, ARHGEF1, UBFD1, PRKAR2A, HSPA5, EIF3H, PCBP1, MYH9, LGALS3, RRP1, PUF60, SSRP1, PPIB, CASC3, H4C8, HSPD1, AFP, RPS19, ZC3H15, KNOP1, PURA, CAVIN1, UBC, PUM2, LARP1B, ZCRB1, NHP2, DHX34, ZNF106, ABCF1, SCG3, RPL32, CNOT9, HSPA1A, R3HDM1, PRRC2A, RBM19, MRM3, EBNA1BP2, EIF4B, RBM10, CCT6A, PPIG, RPL28, HERC5, SMG1, SND1, HNRNPD, RPL26, ANXA2, G3BP2, PCBP4, MKRN3, DUS3L, APEH, LSM4, SUPT6H, RAVER1, RCC1L, LUC7L, PUM1, TCF20, FAM32A, UPF3B, GOLGB1, ANKRD17, RBM12, MRPS23, PRDX3, MPHOSPH10, HNRNPA0, SLTM, MRPL20, TSFM, PARP1, THUMPD1, SREK1, UTP4, MRPL9, STRBP, STAU2, FUS, RSRC2, PTBP3, DDX39A, CS, TCOF1, MRTO4, H1-2, TRA2A, DNAJC21, ELAVL1, RPN1, FKBP4, HNRNPK, BZW1, DCN, RRS1, PCBP2, SUGP2, ESRP2, RPL13A, PARN, HSP90AA1, CSTF1, NONO, FAM120A, DDX49, DUT, NAP1L4, U2AF1, CFAP65, MCAT, CISD2, HNRNPCL1, C12orf43, RPS6, CCDC137, POU5F1, RPS9, RNPS1, YTHDC1, PRPF40A, LAS1L, PUM3, CALD1, CAPRIN1, CCDC9B, ELAC2, HNRNPU, RARS2, MRPS9, MANF, CORO1A, PAIP1, NKRF, BUD23, EIF4G3, NSUN2, PGRMC1, PURG, DHX57, IPO5, SPEN, RBMS2, SNIP1, ZCCHC17, IREB2, MRPS18C, NKAP, SUCLG1, TNS1, BCLAF1, CPNE3, NOP2, ADARB1, NLRP11, MDH2, CPSF7, DNAJC2, RPL31, HNRNPUL1, XRN2, SURF6, FASN, MBNL1, GRN, HDGF, RTCA, ERI3, RPS26, SF1, TUT7, AKAP8L, EIF2S2, NOM1, BRIX1, DHX36, CSTF2T, TRAP1, MAGOH, TRNAU1AP, SNRNP40, MRPS24, MRPS30, EEF2, ELAVL2, RPS10, LTA4H, BST2, RPL12, RPL23, TASOR, AKAP8, FEN1, TOP2A, MTIF2, HABP4, CACYBP, H4C1, RBMX, PPAN, APOBEC3C, PPHLN1, ERAL1, STXBP1, NQO1, CYCS, SPOUT1, ACIN1, CLNS1A, FXR1, NELFE, DIDO1, SRRM1, DBR1, DNM1, EIF4A3, SRSF9, ZC3H7A, BICC1, LARP7, UTP20, UBE2I, H1-5, FASTKD5, EIF1AX, YBX3, RPS5, EXOSC2, HMGN5, RPS3, ABT1, ACAA2, PTCD3, HSPE1, DROSHA, U2AF2, AHNAK, EIF4E, GIGYF2, TOP3B, ZNF385A, DHX9, HNRNPUL2, MRPL10, CSDE1, C14orf93, SUPT16H, RRP36, PTCD1, EIF3J, SUB1, XRCC5, ZNF638, IMP3, WDR6, MKRN1, STAU1, PARP12, XRCC6, FLNA, MTPAP, SEC61B, RC3H1, ZNF768, HNRNPH1, EIF3A, HSD17B10, PNPT1, RBM39, RBM25, DHX29, SRSF11, TUFM, EIF4H, NOL7, PEBP1, RPL10A, CELF2, DAZAP1, EBP, MSI2, BMS1, RPF2, PPP1R10, TSNAX, TMSB4X, TEFM, UTP23, TPR, C1orf35, OASL, EMG1, NUDT16L1, NAT10, EIF4G2, PRPF38B, RPL17-C18orf32, CMSS1, TSR1, TPT1, LSM3, PTDSS1, NOLC1, RBM42, MRPS11, KPNA2, MTHFSD, YTHDC2, DDX56, SRSF8, FAM133B, STIP1, RBMX2, PYM1, YARS1, UPF1, RPS16, ALDOA, HNRNPDL, DDX28, PEF1, FXR2, RPL10, FSCN1, FMC1-LUC7L2, UTP3, RACK1, RPP30, SUMO1, SERPINH1, ZFP36L1, SRSF1, RPS25, PCBP3, RP9, PDIA3, PPIE, GSPT1, HARS2, USO1, WDR46, ZC3H18, MCRIP2, LRPPRC, APOBEC3B, TBL3, RRBP1, MRPL11, MRPL32, WDR43, MRPL39, MRPS10, GTPBP10, RPL18A, TAGLN2, YTHDF2, ARCN1, AKAP1, COL14A1, DNTTIP2, PPIA, H1-4, SYF2, AQR, DDX24, UBAP2, NDUFV3, SRRT, RNF10, SCAF11, TRMT10A, RALY, RPS13, FN1, MARF1, TSLIG3B, MEX3C, RBMS1, DDX54, YARS2, UBTF, RBM47, RPL29, DYNC2H1, RPUSD3, DAP3, DKC1, RPL27, ACO1, NPM3, ASS1, MBNL2, CPSF6, UBA1, PAWR, SLC25A5, FLNB, NME1, UBE2O, TES, BOP1, LARP4, PSMC1, BTF3, EIF2S1, RPS18, TSLIG3A, TRMT6, RPS21, PCDH20, URB2, TACO1, SEC61A1, RPL15, RPL8, HNRNPL, CELF1, RBM6, ESF1, ANKHD1, CNBP, RPS15A, RRP1B, MRPL40, UBAP2L, FASTKD3, PELP1, DDX1, RPL4, RPL6, ALDH6A1, LIN28B, DLD, SBDS, TXNDC5, DIMT1, SCAF4, DDX21, FASTKD1, CHERP, LARP1, RPS28, IGF2BP2, GRSF1, MAP4, ANP32A, RBM24, GTPBP1, DDX18, POP1, MAP3K20, VIL1, LRP1, YBX2, RPS19BP1, SNRNP200, POLR1G, CCAR2, NMT1, MKRN2, MRPL45, SRP19, USP36, DCAF13, PRR3, RPF1, ZRANB2, SDAD1, PHF10, ZCCHC3, EIF3G, HNRNPH3, HUWE1, RC3H2, RPL22, UTP15, ALG13, H1-3, CCDC59, USP10, ZC3H8, SFPQ, MYO5A, POLR2A, CSE1L, CCT4, SNRPA1, DARS2, SAMD4B, PABPC4L, AARS1, DDX42, TWF2, RBM3, EIF4E2, PHF5A, PKM, APOBEC3F, PDCD11, SON, HSPA1B, ATP5F1A, NOP53, HEATR1, HMGB2, NOL11, HLA-A, LSM14A, FSAF1, SNTB2, SRPK2, LSM6, FARSB, RBM7, NUDT21, UTP14A, UTP25, CHTOP, RBM4B, NOA1, SARS2, TBL2, SCAMP2, PATL1, SORBS2, NAA38, KHDRBS3, NCBP3, FASTKD4, NOP14, SUPV3L1, RBM45, RBM15B, UTP18, RBPMS, NOC3L, SNRNP70, ILF2, RBM33, ARL6IP4, PPP1CC, CCAR1, MYEF2, MRPL22, ZNF579, GRWD1, RAVER2, ALKBH5, EIF3L, SNRPC, SEC23IP, KHDRBS1, MRPS26, SELENOH, RBM14, LSM14B, ZMAT3, TFRC, COA6, SAFB2, RBM22, RBM12B, HSPA9, MRPL2, LRRC47, GPATCH8, GNL3L, TARDBP, SLC25A11, MRPL3, EIF1B, MEX3A, TAF15, EIF3C, SNU13, YTHDF1, PPIL4, SRSF5, PES1, LSM1, GEMIN5, FBL, CANX, SSBP1, RPL17, R3HDM2, TRMT1, DDX60L, G3BP1, MAGOHB, ZNFX1, CLK3, EXOSC10, TOP1, FTSJ3, TRA2B, A1CF, SRFBP1, SAMD4A, HMGB1, MGST1, DDX46, TBCA, RPL11, IDH1, RPS8, U2SURP, HNRNPA1, RPL23A, FUBP1, RPS24, TRIM25, NUCLEOLIN, MEX3B, RBFOX2, CFAP20, MRPL13, TCP1, POLRMT, HNRNPA2B1, ENO1, POP7, DMGDH, XRN1, RPL30, RBM15, LUC7L3, MTREX, HNRNPR, FAU, NUCKS1, HNRNPF, DSP, EIF3B, MRPS31, LMF2, NVL, FUBP3, FASTKD2, BUD13, CAND1, RRP12, RPL21, DEK, MRPL27, RTRAF, BYSL, RPS23, PTBP1, MRPL21, RALYL, DDX55, NOC2L, RPUSD4, KPNB1, SEC63, TRIP6, RPL35A, PRP4K, ASCC3, NAF1, AGO2, MEPCE, RADX, KIF1C, DYNC1H1, CRKL, ACTN4, EEF1A1, NBPF10, ZFP36, SMNDC1, RRP9, CCDC86, RPL5, SF3A2, DDX3X, PTCD2, RPS14, CSTF2, PURB, ERH, RPL37A, RPL19, MRPS21, NGRN, PFN1, MAK16, SRP54, AKAP17A, ZCCHC9, PNN, HLTF, CHLSN, P4HB, DDX31, RAMAC, NOL6, RPL24, RPL14, LLPH, SYNCRIP, SPTAN1, TFB1M, CALR, RSL1D1, SF3B2, ZFP36L2, PAICS, SRP68, EPB41L2, LDHA, MRPL37, CDC42EP4, PSMB1, TECR, VCP, TIAL1, NCOA5, RPLP0, ZFR, ZNF598, KRT18, RPSA, PRKRA, RPL3, TRIM28, ZC3H7B, RAN, CCDC9, TRUB2, ALDH18A1, PKN2, SPTBN5, KMT2C, PPIF, PDIA4, RPS27, HMGN2, MRPL43, FARSA, NUFIP2, HDLBP, PLEC, RBM34, HTATSF1, DHX15, UCHL5, DDX27, JUN, GAR1, DDX23, NOL12, SNRPB, NAP1L1, SNRPG, YTHDF3, YWHAZ, RRP7A, ZC3H13, CTNNA1, STRAP, REXO4, XPO5, SRRM2, POLDIP3, MRPL14, ADD1, WDR3, RBM4, SCAF8, MRPL54, URB1, DARS1, HSP90AB1, TFB2M, PUS1, MRPL44, RRP15, TNPO1, NAA15, RPL27A, PTBP2, PRDX1, YBX1, WDR36, ILF3, DDX52, TRMT1L, TIA1, EIF3D, HNRNPH2, BZW2, PATZ1, RPS7, RBM26, CKAP4, S100A4, SNRPD2, SAFB, SRPK1, SLIRP, CPEB2, PRRC2C, SLC16A3, ZNF326, MAPRE1, MAZ, UNK, DZIP3, YWHAE, DUSP9, LRRC59, SARNP, AGO3, HNRNPLL, YWHAG, KRI1, NOVA2, RPS27A, IMMT, SNRPD1, RPL7, CPEB4, RPL7A, DHCR7, NOP56, CPSF4, KRR1, C11orf68, SRSF7, RPS2, CNN3, EIF2AK2, PAFAH1B3, SRP14, TUT4, PPRC1, NUP42, TNRC6A, PTRH1, NIP7, TLN1, ISG20L2, METAP2, SNRPD3, CDC5L, ZCCHC8, ZNF622, RPGR, ZFC3H1, MRPS7, NOC4L, SLBP, GTF2E2, DYNC1LI1, CRNKL1, RBM27, RBM38, DDX6, CSTB, HSPB1, PHF3, AATF, ANXA7, NOP9, APOB, GLRX3, GNL3, PC, DDX17, ADAR, ALYREF, SECISBP2, PHF6, NOSIP, IGF2BP3, MTDH, TRIM56, C1orf52, NOP58, GANAB, CHD3, PIN4, CIRBP, NOL10, KTN1, EXOSC6, DDX50, HADHB, CHD2, EIF4G1, EIF4A2, EIF5, DUSP11, CDC40, CDV3, FAM120C, ARF1, DDX41, H4C14, TMED10, EPPK1, DDX47, GTPBP4, TENT4B, GOLGA4, TMPO, PABPN1, EIF5A, SF3A3, UBE2N, ZC3H14, REPIN1, CTTN, SUPT5H, MOV10, IFI16, XIRP1, CFL1, PUS7, MBNL3, H1-0, GTF2F1, PRMT1, RPL36, DDX43, TMEM214, C4BPA, PCSK9, SNW1, CEBPZ, RRP8, PABPC1L, HNRNPA3, ZC3H10, GGCT, FADS2, MECP2, CDK13, NARS1, RIMS1, ATP5F1C, TFAM, RPS11, SLC3A2, GDI2, EIF2D, HNRNPC, BCCIP, MFAP1, SECISBP2L, NCBP2, MRPL15, TCERG1, ATXN2, CDK11A, CPEB3, DHX8, FAM50A, MRPS14, FIP1L1, SRSF4, PSIP1, EIF4A1, TXN, TENT5A, EIF4ENIF1, PNISR, GPATCH4, MARK2, FMR1, LSM2, MRPL41, UTP11, SF3B1, SPATS2L, DDX39B, RPRD2, MRPS12, ZC3HAV1, CWC15, NXF1, FNDC3A, MRPL1, FNDC3B, RSL24D1, LARP4B, RPS15, MRPL4, MATR3, MTERF1, GSPT2, LYAR, CACTIN, PRPF38A, ATP1A1, MRPS28, TNRC6B, DDX10, PTPN1, IGF2BP1, CNOT4, MKI67, PSMD4, RPS20, RBM8A, SUMO2, OLA1, MRPS35, SRP72, RPL7L1, MTO1, FDPS, NFX1, RPP25L, CCDC47, RBM5, PA2G4, SF3B6, PABPC4, RCC2, EDC4, GFM1, ELAPOR1, ADK, POLR2B, PEG10, ZNF207, NSA2, LBR, EIF1, CHCHD1, RPL36A, NGDN, TDRD3, EPS8L3, PABPC1, DDX5, TPD52L2, MTCL1, FBRSL1, RBMS3, CSNK1E, RTF1, CSTF3, NUSAP1, DHX16, IFIT2, RIDA, WDR33, NSRP1, FYTTD1, S100A16, SNRPA, KCTD12, PNO1, RPL18, ZC3H4, ATP5F1B, SPTBN1, HOXB6, MRPS5, DIAPH1, IBA57, KYAT3, CLTC, PRKDC, TRMT10C, MRPS15, RPL35, CCT3, FLYWCH2, RPUSD2, HNRNPAB, EWSR1, ANXA11, EIF5B, ZYX, TMA16, SAP18, SRSF10, TRIM71, HEATR6, PRPF3, PCDHGA9, VIRMA, TRUB1, HMGB3, ATP2A2, SART3, METTL16, API5, H1-10, GCN1, PWP2, MRPL28, RTCB, PRPF31, HSPA8, MACF1, MYBBP1A, RDX, CDKN2A, RBMXL1, RPS3A, PRPF6, SRSF12, NMD3, THRAP3, SPATS2, SSB, SERBP1, RPS27L, EDF1, HSP90B1, RPP25, LGALS1, BAG4, IFIT5, NSUN5, SMC1A, PSPC1, NCBP1, GNL2, PRRC2B, DUSP14, GOT2, CSRP1, ATXN2L, HNRNPM, GRB2, UBE2L3, RBBP6, HELZ, EFTUD2, CCDC124, SRSF2, DHX38, NPM1, QKI, RPS4X, RBM28, YLPM1, SAMSN1, DDX51, GSTP1, NOP16, SRPRA, F11R, HELZ2, PRPF8, SF3A1, ADARB2, ETF1, RPL13, AGO1, DHX33, MRPL42, EZR, ZC3H11A, PDAP1, SYNE1, NOL8, ZCCHC24, HDAC2, FCF1, SRSF3, TRMT2A, FRG1, MRM1, NOVA1, RTN4, MYO18A, SART1, IPO4, ZCCHC7, SSR1, NIFK, SF3B4, MSI1, RPS17, DCD, KHSRP, CNOT1, EIF3E, WBP11, FKBP3, SUGP1, ISY1, STX7, CAST, RPS12, MEX3D, ZNF346, NTPCR
Column: ncomms10127-s3.xlsx-human_interactomes-Unnamed_15
Caption: Supplementary Data Set 2Human Interactomes

Paper: PMC4686815 (part 2 of 2)
